Source: Rummagene, which extracts columns of genes from supplementary tables. Genes are given as human symbols even where the study used another organism, and not in the table's order.

Genes (24): ADIPOQ, ALG1L2, ANKRD13D, ATP7A, B4GALT2, CC2D2B, CRTAP, DEFA5, FBXL17, FURIN, GPR137, NOX1, POU1F1, PTP4A3, SCN10A, SEC31A, SIPA1, SLC22A7, SSX2IP, SUSD5, TCEA3, TFAP2D, UGCG, USH1G
Column: 41525_2022_314_MOESM1_ESM.docx-0-Gene
Caption: affected parent-offspring pairs, two affected first-cousin pairs, and two pairs of affected first-cousins-once-removed (Fig. **1**)  Supplemental Information_Clean

Paper: PMC9307825
